Paper: PMC7308334
Gene lists read by software from the paper's tables and supplementary files (Rummagene). Names were converted to human gene symbols, whatever the organism studied; row order is not kept.

Column: 41398_2020_Article_866.nxml--Unnamed_0; 41398_2020_866_MOESM2_ESM.docx-4-Gene_Name
Caption: we examined the SNVs yielded from the union of the two deleteriousness filters (Table **2**)  Distribution of SNVs, after application of two filters on the total of 109 SNVs identified: (1) top 10% predicted most deleterious and, (2) missense or slice-site altering variants onlyGene nameABCC6AF001548.6AKAP9CAMK2BCDK11ACTD-2245F17.6FANCAFKBP15MYH11NDE1OR2L1POR2L2PITRM1-AS1PPLPRAMEF4RP11-15A1.2ZNF257ZNF45ZNF92Total
Genes (14): FANCA ABCC6 ZNF45 ZNF257 OR2L2 PRAMEF4 CAMK2B AKAP9 CDK11A FKBP15 MYH11 NDE1 PPL ZNF92

Column: 41398_2020_866_MOESM2_ESM.docx-0-Gene_Name
Caption: More specifically, all the SNVs’ CADD scores (in inherited CNV deletion regions, Supplementary Table **1**)  Supplementary Figure and tables
Genes (30): ABCC6 MYH11 CAMK2B ZNF92 KPNA3 AKAP9 FKBP15 RRN3 SYNE1 TRPM1 PSD3 PITRM1 OR2L13 ABCC1 ZNF45 FANCA ZNF276 PPL ZNF257 CYFIP1 OR2L2 ZNF677 EVC2 PTPRM POLR3E ZNF778 CDK11A PRAMEF4 MAPK8IP3 PSG4

Column: 41398_2020_866_MOESM2_ESM.docx-1-gene
Caption: More specifically, all the SNVs’ CADD scores (in inherited CNV deletion regions, Supplementary Table **1**)  Supplementary Figure and tables
Genes (168): TRIM16 GPC6 ZNF778 MTMR3 ZNF547 ZNF155 LRRC4 ZNF705G HELZ2 FKBP15 WWOX GSTT2B NRP1 BEND5 AADAC TAS2R39 KCTD4 CEL IMMP2L MTDH SPAG16 ZNF385D RPGRIP1 MOB1B RBL1 OR2A7 THEMIS PPP1R9A FAM90A9 NRG1 ZNF548 SPAG9 KPNA3 PSG4 ZNF677 ZNF221 GRM7 CNTNAP2 OR2L13 ZNF92 PDZD2 PITRM1 COMMD3 OR11H2 DNASE1 OR2L3 ARID4B TP53TG3 MRTFA APBA1 ABCC1 ITCH OR2L2 ACBD6 MED21 GRIA2 KIF1A NUDT3 SMN1 MAF1 SMN2 CWC27 SND1 PAOX MMP23B AGL SPECC1 PSD3 CYFIP1 KCNIP4 ZNF664 PRKACB TP53TG3B POLR3E GLIS3 CSTF2T SNTG1 RRN3 RLN1 KIF1B MAPK8IP3 FAM90A19 WDFY3 PCDH15 OR2AK2 MTG1 LRRC37A GPHN PPL ZNF257 ZNF276 PCDH8 BMI1 OR2L8 PER3 DUSP22 RPS10-NUDT3 CDK11B RBFOX1 RFX7 GTF2F2 PTPRM GTF2H2C_2 AGBL4 SPDYE2B GTF2H2C ECHS1 SPDYE2 BPTF LRRN3 GSTT2 PRKG1 MYH11 SYNJ1 ESR1 SLC35E2B AGTPBP1 POTEM CDH4 POLR2J3 CTCF UPK3BL1 PSG2 NTAN1 SH2D4A POLR2J2 AKAP9 DNAJC1 NAV2 KCNV2 FAM90A10 EVC2 OR1J2 FAM90A18 XRCC4 ADK ZNF45 IDI1 FANCA ZBTB20 CNTN6 CD36 MAML2 KIFAP3 DACH1 TRPM1 OR1J4 NSD3 RPS10 CTNND2 FAM90A8 COMMD3-BMI1 CDR2 FLYWCH1 ASCL3 RBFOX3 GRID2 ABCC6 STRC ERBB4 TPPP PSG5 OR4Q3 MTREX FAM90A14 CNTN4 CDK11A ADARB2

Column: 41398_2020_866_MOESM2_ESM.docx-1-EnsembleID
Caption: More specifically, all the SNVs’ CADD scores (in inherited CNV deletion regions, Supplementary Table **1**)  Supplementary Figure and tables
Genes (154): THEMIS PSG2 PPL COMMD3-BMI1 LRRN3 CNTN4 GLIS3 SPDYE2B FLYWCH1 ECHS1 GSTT2 AKAP9 OR2AK2 CDH4 OR2L3 SPDYE2 ZNF45 PRKN SMN1 GTF2H2C RBL1 CDR2 OR11H2 KCNV2 TP53TG3B STRC ZNF221 ZNF547 KCNIP4 POTEG PCDH15 CTNND2 OR2A7 CEL RPS10-NUDT3 ERBB4 CSTF2T NSD3 XRCC4 MYH11 ASCL3 SYNJ1 SMN2 FKBP15 PTPRM RLN1 SLC35E2B RFX7 KIF1B GPC6 MAML2 MTREX MAPK8IP3 APBA1 MED21 GSTT2B PCDH8 KCTD4 RRN3 ZNF276 CTCF PSD3 MRTFA ARID4B PER3 ZNF548 SH2D4A COMMD3 GTF2F2 EVC2 AADAC LRRC37A PITRM1 SND1 SPECC1 OR1J4 TPPP SPAG9 DNASE1 NRP1 POLR3E NTAN1 NUDT3 CDK11A WDFY3 CWC27 KIF1A ZNF385D NRG1 NAV2 CD36 IMMP2L OR4Q3 DNAJC1 ZNF778 IDI1 CNTN6 TP53TG3 GRIA2 ADK TAS2R39 UPK3BL1 BMI1 SPAG16 PRKG1 MOB1B MTDH CDK11B ESR1 CNTNAP2 ZBTB20 FANCA ZNF664 PSG4 SNTG1 HELZ2 PSG5 RPGRIP1 KIFAP3 MAF1 WWOX ADARB2 TRPM1 DUSP22 OR2L13 GRM7 OR1J2 AGBL4 OR2L2 PPP1R9A MTMR3 PDZD2 ABCC6 TRIM16 TP53TG3C RPS10 KPNA3 ZNF677 ZNF92 ZNF257 ABCC1 MTG1 PRKACB ZNF705G AGTPBP1 PAOX ITCH LRRC4 RBFOX1 ZNF155 BEND5 GRID2 AGL GPHN

Column: 41398_2020_866_MOESM2_ESM.docx-2-Gene
Caption: More specifically, all the SNVs’ CADD scores (in inherited CNV deletion regions, Supplementary Table **1**)  Supplementary Figure and tables
Genes (30): FANCA SYNE1 PSD3 CYFIP1 NDE1 MMP23B RRN3 ZNF45 ZNF276 TRPM1 CAMK2B MAPK8IP3 PRAMEF4 OR2L2 PTPRM OR2L13 CDK11A ABCC1 ZNF677 POLR3E PSG4 KPNA3 FKBP15 ZNF92 PPL EVC2 ZNF257 MYH11 AKAP9 ABCC6
